Gene lists read by software from the paper's tables and supplementary files (Rummagene). Names were converted to human gene symbols, whatever the organism studied; row order is not kept.

Genes (1833): AAK1, AASDHPPT, ABAT, ABCB9, ABCG4, ABHD10, ABHD12, ABHD14A, ABHD8, ABI2, ABR, ACAP3, ACBD5, ACBD7, ACHE, ACOT6, ACOT7, ACOT8, ACSBG1, ACSL3, ACSL6, ACTL6B, ACTR3B, ACYP2, ADAM22, ADAM23, ADAP1, ADARB2, ADCY1, ADCY2, ADCY8, ADCYAP1R1, ADD2, ADGRA1, ADGRB1, ADGRB2, ADGRB3, ADGRL1, ADGRL3, ADISSP, ADORA1, ADORA2A, AGAP1, AGAP2, AGAP3, AGBL4, AGPAT3, AGPAT4, AHCYL1, AIFM3, AIRE, AJAP1, AJM1, AK5, AKAP11, AKAP5, AKTIP, ALDH5A1, ALDH6A1, ALDH7A1, ALDOC, AMBN, AMER2, AMER3, AMIGO1, AMN1, AMPD2, AMPH, AMZ1, AMZ2, ANK2, ANKRD13B, ANKRD24, ANKRD34B, ANKRD40, ANKRD45, ANKRD46, ANKRD55, ANKRD63, ANKS1B, ANO3, ANP32E, AP1AR, AP1S1, AP2B1, AP3B2, AP3M2, AP4S1, APBA1, APBA2, APBB1, APC, APC2, APLP1, APOE, APP, AQP4, ARF3, ARFGEF3, ARHGAP21, ARHGAP33, ARHGAP44, ARHGDIG, ARHGEF33, ARHGEF4, ARK2C, ARL2, ARL3, ARL5C, ARL6, ARL6IP1, ARL8A, ARNT2, ARPP19, ARPP21, ARRB1, ARV1, ASAH2B, ASB1, ASCL5, ASF1A, ASIC1, ASIC2, ASIC3, ASPDH, ASPHD1, ASPHD2, ASPNAT, ASRGL1, ASTN1, ATAT1, ATCAY, ATG4C, ATL1, ATOH7, ATP13A2, ATP1A2, ATP1A3, ATP1B2, ATP2B1, ATP2B2, ATP5MJ, ATP6V0A1, ATP6V0C, ATP6V0E2, ATP6V1A, ATP6V1B2, ATP6V1C1, ATP6V1D, ATP6V1E1, ATP6V1F, ATP6V1G2, ATP6V1H, ATP8A1, ATP8A2, ATP9A, ATPAF1, ATXN7L3B, B3GALNT1, B3GALT1, B3GAT1, B3GAT2, B3GAT3, B3GLCT, B3GNT4, B4GALNT1, B4GALNT4, B4GAT1, BAALC, BAG4, BCAN, BCAS1, BCL11A, BCL11B, BCL7A, BCR, BEGAIN, BEND6, BHLHA9, BLCAP, BLOC1S2, BMERB1, BMP7, BMPR1B, BRINP1, BRINP2, BRINP3, BRMS1L, BRSK1, BRSK2, BSCL2, BSN, BTBD10, BTBD17, BTBD2, BTBD9, BTRC, C10orf105, C10orf90, C11orf87, C11orf97, C12orf76, C14orf132, C18orf32, C19orf73, C1QL1, C1QL2, C1QTNF4, C1orf122, C1orf216, C1orf50, C1orf52, C20orf203, C2CD2L, C2orf69, C2orf72, C2orf80, C3orf70, C4orf50, C6orf141, C9orf78, CA10, CA11, CA8, CABLES1, CABP1, CACHD1, CACNA1A, CACNA1B, CACNA1E, CACNA1I, CACNA2D3, CACNB4, CACNG2, CACNG3, CACNG4, CACNG5, CACNG7, CACNG8, CACYBP, CADM1, CADM2, CADM3, CADM4, CADPS, CALB1, CALCR, CALM1, CALM2, CALM3, CALN1, CALY, CAMK1D, CAMK1G, CAMK2A, CAMK2B, CAMK2N1, CAMK2N2, CAMK4, CAMKK1, CAMKK2, CAMKMT, CAMKV, CAMTA1, CARMIL2, CARNS1, CASD1, CASKIN1, CBARP, CBLN4, CBX1, CCDC106, CCDC177, CCDC184, CCDC85B, CCDC88A, CCDC88C, CCDC92, CCK, CCM2, CCP110, CCSAP, CD200, CDH10, CDH12, CDH18, CDH20, CDH22, CDH4, CDH8, CDH9, CDIP1, CDK17, CDK19, CDK2AP1, CDK5, CDK5R1, CDK5R2, CDKN2D, CELF3, CELF4, CELF5, CELSR3, CEND1, CENPV, CEP15, CEP19, CEP97, CERCAM, CERS1, CERS5, CFAP20, CFAP263, CFAP36, CFAP418, CFAP68, CGREF1, CHADL, CHAT, CHCHD6, CHN1, CHRM1, CHRM4, CHRNB2, CHST1, CHST10, CIMIP5, CIT, CKB, CKMT1B, CLASP2, CLCN3, CLDN6, CLDND1, CLEC2L, CLIP2, CLIP3, CLPTM1, CLSTN1, CLSTN3, CLU, CLVS1, CLVS2, CMC2, CNDP1, CNIH2, CNIH3, CNMD, CNNM1, CNP, CNPY1, CNRIP1, CNTN1, CNTN2, CNTNAP2, CNTNAP4, CNTNAP5, COA5, COA6, COBL, COCH, COL20A1, COLGALT2, COPS9, CORO2B, CORT, COX6A1, COX7A2L, CPE, CPLANE2, CPLX1, CPLX2, CPNE5, CPNE6, CPT1C, CRACDL, CRB1, CRB2, CREG2, CRH, CRIPT, CRMP1, CRTC1, CRYBB2, CRYGA, CRYL1, CRYM, CSMD1, CSMD2, CSMD3, CSPG5, CSRNP3, CST3, CSTPP1, CTNNA2, CTNND2, CTTNBP2, CTXN1, CTXN2, CTXND1, CXXC4, CYFIP2, CYP46A1, CYRIA, DACT2, DAGLA, DBNDD1, DBP, DBX2, DCAKD, DCHS2, DCK, DCLK1, DCLK2, DCTN1, DCTN3, DDA1, DDAH1, DDN, DEAF1, DENND5B, DENND6B, DESI1, DGKB, DGKH, DGKI, DGKZ, DIPK1A, DIPK1C, DIRAS2, DIRAS3, DISP3, DLEU7, DLG1, DLG2, DLG4, DLGAP1, DLGAP2, DLGAP3, DLL3, DLX1, DLX6, DMTN, DNAAF9, DNAH2, DNAH7, DNAJB2, DNAJC12, DNAJC18, DNAJC5, DNAJC6, DNAJC7, DNAL1, DNER, DNM1, DNM1L, DNM3, DNPH1, DOC2B, DOCK3, DOCK4, DOHH, DOK6, DPF1, DPP10, DPP6, DPY19L3, DPYSL2, DPYSL4, DPYSL5, DRAXIN, DRC11, DRD1, DRD2, DRD3, DRD5, DSCAM, DSCAML1, DSTYK, DTNA, DTNB, DTNBP1, DUSP8, DYDC2, DYNC1I1, DYNLL1, DYNLL2, DYNLRB1, DYNLT2B, DZIP1, DZIP3, EAF1, ECE2, EEIG1, EFNB3, EFR3B, EGR4, EHMT2, EID2, EID2B, EIF4E, EIF4E1B, EIPR1, ELAVL3, ELFN2, ELMO1, ELMO2, ELMOD1, ELOB, ELOVL2, ENC1, ENHO, ENKUR, ENO2, ENOPH1, ENOX1, ENTPD3, ENTPD6, ENTREP2, EPB41L1, EPHB1, EPHX4, ERBB4, ERBIN, ERC2, ERI3, ERICH3, ERMN, ETFRF1, ETNPPL, ETV3L, EVI5L, EVL, EYA1, FABP7, FAIM2, FAM107A, FAM131A, FAM131B, FAM131C, FAM149A, FAM161B, FAM163B, FAM168A, FAM168B, FAM169A, FAM171A1, FAM171A2, FAM171B, FAM181B, FAM184A, FAM184B, FAM217B, FAM219A, FAM234B, FAM237A, FAM241B, FAM43B, FAM50B, FAM78B, FAM81A, FAM86B1, FAM90A1, FAT3, FAXC, FBLL1, FBXL15, FBXL16, FBXL17, FBXL18, FBXL19, FBXO2, FBXO41, FBXO44, FBXO45, FBXW11, FDX2, FEZ1, FEZF1, FEZF2, FGF1, FGF17, FGFBP3, FGFR3, FIG4, FJX1, FKBP1A, FKBP1B, FKBP8, FLRT1, FMN2, FMNL2, FN3K, FN3KRP, FNDC9, FOXD4L3, FOXG1, FOXRED2, FRA10AC1, FRMD5, FRMPD2, FRRS1L, FSD1, FSD1L, FSTL4, FSTL5, FUT9, FXYD7, FYN, FZD3, GABARAPL2, GABBR1, GABBR2, GABRA1, GABRA2, GABRA4, GABRA5, GABRA6, GABRB1, GABRB2, GABRB3, GABRD, GABRG1, GABRG2, GAD1, GAD2, GALNT11, GALNT13, GALNTL6, GALR3, GAP43, GAREM2, GAS7, GBX2, GCSH, GDA, GDAP1, GDAP1L1, GDF1, GDF11, GDPD1, GET1, GFAP, GIT1, GLRB, GLUD1, GMFB, GNA12, GNAL, GNAO1, GNAQ, GNAZ, GNB1, GNB5, GNG3, GNG4, GNG7, GNL1, GOLGA7, GOLGA7B, GPC5, GPD2, GPHN, GPM6A, GPR12, GPR137B, GPR137C, GPR139, GPR149, GPR151, GPR155, GPR158, GPR162, GPR19, GPR27, GPR37, GPR37L1, GPR45, GPR52, GPR6, GPR61, GPR62, GPR75, GPR83, GPR85, GPR88, GPRC5B, GPRIN1, GRAMD1C, GRIA1, GRIA2, GRIA4, GRID1, GRID2, GRIK1, GRIK2, GRIK4, GRIN1, GRIN2A, GRIN2B, GRIN2C, GRM1, GRM3, GRM4, GRM5, GRM7, GRM8, GSG1L, GSK3A, GTF2H5, GUCA1A, GUCY1B1, GUK1, HABP4, HACD3, HACE1, HAGHL, HAP1, HAPLN2, HCN1, HCN2, HCRTR2, HDAC11, HDDC2, HDGFL3, HDHD2, HECW1, HEPACAM, HES5, HEY1, HHIPL1, HIC2, HIGD1A, HIPK2, HIPK4, HMGCLL1, HMX1, HOMER1, HPCA, HPCAL4, HRAS, HRH3, HS3ST4, HS3ST5, HSD11B1L, HSDL1, HSPA13, HSPBP1, HSPH1, HTR1A, HTR1D, HTR1E, HTR4, HTR5A, HTR6, ICA1L, ICAM5, IDNK, IFNA21, IFT27, IGFL4, IGIP, IGLON5, IGSF11, IGSF21, IGSF22, IGSF8, IL17D, IMMP1L, IMPG1, INA, INPP4A, INPP5F, INSM2, INSYN1, INSYN2A, IP6K1, IQCE, IQCK, IQSEC3, ISCA1, ISLR2, ITFG1, ITM2C, ITPK1, ITPKA, ITPKB, JAKMIP1, JAKMIP2, JAKMIP3, JPH3, JPH4, KAT2B, KATNB1, KBTBD11, KBTBD6, KCNA1, KCNA2, KCNA4, KCNA6, KCNAB2, KCNC1, KCND2, KCND3, KCNF1, KCNG2, KCNG3, KCNG4, KCNH1, KCNH3, KCNH4, KCNH8, KCNIP1, KCNIP2, KCNIP4, KCNJ10, KCNJ4, KCNJ9, KCNK10, KCNK18, KCNK4, KCNN1, KCNN3, KCNQ2, KCNQ3, KCNQ5, KCNT1, KCNV1, KCTD1, KCTD13, KCTD16, KCTD17, KCTD4, KCTD8, KHDC1, KHDC1L, KHDC3L, KHDRBS2, KIAA0319, KIAA0408, KIAA0513, KIAA0930, KIAA1549L, KIAA2012, KIF1A, KIF1B, KIF21A, KIF21B, KIF3A, KIF3B, KIF3C, KIF5A, KIF5C, KIF6, KIFAP3, KIFC2, KIRREL3, KISS1R, KLC1, KLC2, KLF16, KLHDC3, KLHL1, KLHL2, KLHL22, KLHL32, KLHL35, KLRC2, KLRC3, KNCN, KNDC1, KPTN, KRT222, KSR2, KYAT1, LAMP5, LANCL1, LANCL2, LARP6, LARS2, LCMT1, LDLRAD4, LGI1, LGI3, LHFPL3, LHFPL4, LHX2, LHX8, LIN7B, LINGO1, LINGO3, LIX1, LLGL1, LMBRD2, LMO3, LMTK3, LONRF2, LPCAT4, LPIN2, LRAT, LRFN1, LRFN2, LRP11, LRP1B, LRP3, LRP4, LRPAP1, LRRC10B, LRRC3B, LRRC4, LRRC49, LRRC4B, LRRC4C, LRRC55, LRRC7, LRRN1, LRRN2, LRRN3, LRRTM1, LRRTM2, LRRTM3, LRRTM4, LRTM2, LSAMP, LUZP2, LY6G5C, LY6H, LYPD1, LYRM9, LYSMD2, LZTS1, LZTS3, MACROD2, MAG, MAGEL2, MAGI2, MANEAL, MAP1A, MAP1LC3A, MAP2, MAP2K1, MAP2K4, MAP3K10, MAP4K4, MAP6, MAP6D1, MAP7, MAP9, MAPK1, MAPK10, MAPK11, MAPK3, MAPK4, MAPK8IP2, MAPK8IP3, MAPK9, MAPRE2, MAPRE3, MAPT, MARCHF4, MARCKSL1, MARK4, MAST1, MAST3, MATK, MATR3, MBLAC1, MBLAC2, MBP, MC4R, MCF2L2, MCHR2, MCTP1, MDGA2, MEAF6, MECR, MED12L, MED29, MED9, MEGF10, MEGF11, MEGF8, MEIS2, MESP2, METRN, METTL26, METTL6, METTL9, MFAP3L, MGAT3, MGAT5B, MICU3, MIEN1, MINDY4B, MKKS, MLC1, MLF2, MLLT11, MLST8, MMD, MMD2, MMP17, MMP24, MOAP1, MOBP, MOCS2, MOG, MORN4, MPP2, MRAS, MRFAP1, MRFAP1L1, MRO, MRPL28, MRPL41, MSANTD1, MSI2, MT3, MTA3, MTCL3, MTMR7, MTNR1B, MTSS2, MTURN, MVB12B, MYH15, MYO10, MYO5A, MYORG, MYPOP, MYT1, MYT1L, MZT1, NAA38, NABP2, NACAD, NACC1, NACC2, NAGPA, NALCN, NALF1, NANOS3, NAP1L4, NAP1L5, NAPB, NAPG, NAT14, NAT16, NCAM1, NCAM2, NCAN, NCDN, NCEH1, NCOA1, NCS1, NDFIP1, NDN, NDRG2, NDRG3, NDRG4, NDST3, NDUFA3, NDUFA5, NDUFAF8, NDUFB8, NECAB1, NECAB2, NECAP1, NEFM, NELL1, NELL2, NENF, NETO1, NETO2, NEURL1, NEUROD6, NF2, NGEF, NGRN, NHLH1, NICOL1, NIM1K, NIPA1, NIPAL3, NKAIN2, NKAIN3, NKAIN4, NKIRAS1, NKX1-2, NKX2-2, NKX6-2, NLGN1, NLGN2, NMBR, NME9, NMNAT2, NNAT, NOG, NOL4, NOS1AP, NOVA2, NPAS3, NPFFR1, NPY2R, NR2E1, NRCAM, NRG3, NRGN, NRIP3, NRL, NRN1L, NRSN1, NRSN2, NRXN1, NRXN2, NSF, NSG1, NSG2, NSMF, NT5C3B, NT5M, NTM, NTN3, NTPCR, NTRK2, NTSR2, NUDCD3, NUDT17, NUDT3, NWD1, NYAP1, NYAP2, OAZ2, OCIAD1, ODAPH, OGDHL, OLFM1, OLFM2, OLFM3, OLIG1, OLIG2, OMG, ONECUT2, OPALIN, OPCML, OPN4, OPRD1, OPRK1, OPRL1, OR13J1, OR14I1, OR1F1, OR2H2, OR2L13, OTOF, OTUB1, OTUD7A, P2RY12, P4HTM, PAAF1, PACC1, PACS2, PACSIN1, PAFAH1B3, PAIP2B, PAK5, PALM, PANX2, PAPSS1, PAQR4, PAQR6, PAQR8, PARD6A, PASK, PAX6, PCDH10, PCDH15, PCDH8, PCDH9, PCLO, PCNX2, PCP4, PCP4L1, PDE10A, PDE1B, PDE6B, PDE6H, PDE7B, PDP1, PDPK1, PDXK, PDXP, PDYN, PDZD2, PDZD7, PEA15, PEG10, PEG3, PELI3, PENK, PEX10, PEX5L, PFDN2, PFN2, PGBD5, PGM2L1, PHACTR1, PHACTR3, PHF24, PHGDH, PHLPP1, PHYHIP, PHYHIPL, PI4KA, PIANP, PIGX, PIK3R2, PIN1, PINK1, PIP4K2A, PITHD1, PITPNC1, PITPNM3, PJA2, PKP4, PLCB1, PLEKHB1, PLEKHB2, PLPP4, PLPPR1, PLPPR2, PLPPR3, PLPPR4, PLPPR5, PMP2, PMVK, PNMA1, PNMA2, PNMA8A, PNMA8B, PNPLA5, PNPLA8, PODXL2, POLR2F, POLR2I, POLR3H, PON2, POU3F2, POU3F3, PPFIA2, PPFIA4, PPM1H, PPME1, PPP1R16B, PPP1R1B, PPP1R7, PPP1R9A, PPP1R9B, PPP2CA, PPP2CB, PPP2R1A, PPP2R2B, PPP2R2C, PPP2R5B, PPP3CA, PPP3R1, PPP4R4, PRB2, PRDM12, PREPL, PRKACB, PRKAR1B, PRKCA, PRKCB, PRKCG, PRKCZ, PRMT8, PRNP, PRR18, PRR36, PRR7, PRRT1, PRRT2, PRRT3, PRSS35, PRTFDC1, PRXL2B, PSD, PSD2, PSD3, PSIP1, PSRC1, PSTK, PTN, PTPN11, PTPN5, PTPRA, PTPRD, PTPRN, PTPRN2, PTPRO, PTPRR, PTPRT, PTPRZ1, PURG, PYDC1, QDPR, QKI, R3HDM1, RAB11FIP4, RAB22A, RAB26, RAB3A, RAB3C, RAB3IP, RAB40B, RAB5A, RAB6A, RAB6B, RABEPK, RABL2A, RABL6, RALYL, RANBP3L, RAP1GAP, RAP1GDS1, RAP2A, RAPGEF4, RAPGEF5, RASD2, RASGEF1A, RASGRF1, RASGRP1, RASL10A, RBFOX1, RBSN, RCOR2, REEP2, REEP5, RELL2, RESP18, RFK, RFTN2, RGR, RGS14, RGS17, RGS20, RGS7, RGS7BP, RGS8, RGS9, RHBDD2, RHBDL1, RHBDL3, RIC8B, RIIAD1, RIMKLA, RIMS1, RIMS2, RIMS3, RIMS4, RIN1, RIPPLY2, RIT2, RLBP1, RLIG1, RND2, RNF11, RNF112, RNF141, RNF144A, RNF157, RNF175, RNF187, RNF208, RNF220, RNFT2, ROBO2, ROGDI, ROM1, RORB, RPH3A, RPRML, RPS6KL1, RSPH1, RTN1, RTN3, RTP5, RUFY3, RUNDC1, RUNDC3A, RUNDC3B, RXRG, RYR3, SAG, SALL2, SALL3, SAMD10, SAMD12, SAMD14, SAP18, SARAF, SCAI, SCAMP1, SCAMP5, SCD5, SCG2, SCG3, SCG5, SCN1A, SCN2A, SCN2B, SCN3A, SCN3B, SCN4B, SCN8A, SCOC, SCRG1, SCRN1, SCRT2, SDC3, SDHAF4, SEC14L5, SEC61A2, SEC62, SELENOT, SEMA5B, SEMA6B, SEPTIN3, SEPTIN4, SEPTIN5, SEPTIN7, SEPTIN8, SERGEF, SERINC1, SERP2, SERPINI1, SESN3, SEZ6, SEZ6L, SEZ6L2, SFXN5, SGCZ, SGIP1, SGK3, SGSM1, SGSM2, SGTB, SH2D5, SH3GL2, SH3GL3, SHANK1, SHANK2, SHC3, SHF, SHISA6, SHISA7, SHISA9, SHTN1, SIAH3, SIK3, SIPA1L1, SIRAL1, SIRPA, SIRT3, SIX3, SLAIN1, SLC10A5, SLC12A5, SLC15A2, SLC15A5, SLC16A8, SLC18B1, SLC1A2, SLC1A3, SLC1A4, SLC1A6, SLC22A17, SLC24A2, SLC25A18, SLC25A22, SLC25A23, SLC25A41, SLC2A11, SLC2A13, SLC30A9, SLC32A1, SLC35B4, SLC35D3, SLC35F1, SLC35F3, SLC35F4, SLC39A12, SLC45A1, SLC48A1, SLC4A10, SLC4A4, SLC68A1, SLC6A1, SLC6A11, SLC6A17, SLC7A11, SLC7A14, SLC8A2, SLC9A5, SLCO1A2, SLCO1C1, SLIT1, SLITRK1, SLITRK5, SMARCD3, SMIM13, SMIM17, SMIM18, SMIM29, SMIM8, SMOX, SMYD5, SNAP25, SNAP47, SNAP91, SNCA, SNCB, SNN, SNPH, SNRNP25, SNRPN, SNTA1, SNTG1, SNU13, SNURF, SNX27, SNX32, SOD1, SORCS2, SORCS3, SOWAHA, SOX1, SOX11, SOX2, SOX8, SOX9, SP9, SPAG16, SPAST, SPATA2, SPEF1, SPINK9, SPOCK2, SPOCK3, SPRED1, SPRYD3, SPTAN1, SPTBN4, SPX, SRARP, SRGAP3, SRI, SRP9, SRRM3, SRRM4, SSBP4, SSTR2, SSTR4, ST18, ST6GALNAC5, ST6GALNAC6, ST8SIA1, ST8SIA3, STH, STK32C, STMN2, STMN3, STMN4, STOML1, STON2, STOX1, STOX2, STRIP2, STUM, STX1B, STXBP1, STXBP5L, SUB1, SUGT1, SULT1C4, SULT4A1, SUMO3, SUSD4, SV2A, SV2B, SV2C, SVIP, SVOP, SYBU, SYN3, SYNDIG1L, SYNGAP1, SYNGR1, SYNGR3, SYNJ1, SYNPR, SYT1, SYT11, SYT12, SYT2, SYT3, SYT4, SYT5, SYT6, SYT7, SYT9, TAC1, TAFA1, TAFA5, TAGLN3, TANC2, TAOK3, TARS3, TAS2R4, TATDN3, TBC1D13, TBC1D24, TBC1D26, TBC1D31, TBCB, TCAF1, TCAIM, TCEA2, TECPR2, TEDC1, TEF, TERF2IP, TFAP2E, TFPT, THAP10, THRA, THY1, TIAM1, TLCD5, TM2D3, TMA7, TMCC2, TMEFF1, TMEFF2, TMEM120B, TMEM121, TMEM121B, TMEM130, TMEM132A, TMEM132B, TMEM132D, TMEM132E, TMEM144, TMEM145, TMEM14A, TMEM151A, TMEM151B, TMEM158, TMEM160, TMEM169, TMEM17, TMEM170B, TMEM178A, TMEM179, TMEM196, TMEM198, TMEM219, TMEM229A, TMEM231, TMEM235, TMEM240, TMEM25, TMEM271, TMEM278, TMEM59L, TMEM74B, TMEM9, TMEM91, TMEM94, TMEM9B, TMOD2, TNIK, TNK2, TNPO2, TNR, TOGARAM1, TOLLIP, TOMM20, TOMM34, TOMM70, TP53BP2, TP53INP2, TPBGL, TPD52L1, TPPP, TPRG1L, TRAIP, TRAM1L1, TRAPPC6B, TRIM11, TRIM17, TRIM2, TRIM23, TRIM37, TRIM41, TRIM46, TRIM67, TRIM9, TRPM2, TRPM3, TSC22D4, TSPAN5, TSPOAP1, TSPYL1, TSPYL4, TTBK1, TTC3, TTC7B, TTC9B, TTL, TTYH1, TTYH2, TUBA1A, TUBA8, TUBB2A, TUBB2B, TUBB3, TUBB4A, TUBG2, TULP4, TUSC2, TVP23A, TXNL4A, TYRO3, UBAP1L, UBE2M, UBE2V2, UBL3, UBL5, UBQLN4, UCHL1, UCN, UFC1, ULK1, UNC13A, UNC13C, UNC5A, UNC5D, UNC79, UNC80, UROS, USE1, USF2, USP17L11, USP46, VAMP2, VAT1L, VAX1, VGF, VN1R1, VPS26B, VPS37D, VPS53, VSNL1, VSTM2A, VSTM2B, VSX1, VTI1B, VWC2L, VXN, WASF1, WASF3, WBP2, WDR17, WDR47, WDR49, WDR7, WFS1, WIF1, WIPF2, WIPF3, WNT1, WNT10B, WNT7A, WNT8A, WSB2, WSCD1, WWC1, YJEFN3, YPEL4, YWHAB, YWHAE, YWHAG, YWHAH, YWHAZ, ZBED11, ZBTB18, ZBTB8B, ZCCHC17, ZCRB1, ZDBF2, ZDHHC22, ZER1, ZFP1, ZFP69B, ZFR, ZFR2, ZFYVE28, ZGLP1, ZIC1, ZIC2, ZIC4, ZMAT2, ZMAT4, ZNF285, ZNF30, ZNF365, ZNF382, ZNF428, ZNF534, ZNF540, ZNF575, ZNF576, ZNF667, ZNF771, ZNF804A, ZNF853, ZNF883, ZNG1F, ZNRF3, ZSCAN18, ZSWIM9
Column: 41467_2020_20087_MOESM11_ESM.xlsx-Supplementary_Data_8B-FinucaneSEG_Brain_Nucleus_accumbens_basal_ganglia
Caption: S-LDSC. We determined that the non-coding annotations retained the bulk of the overall signals (**8**)  Supplementary Dataset 8

Paper: PMC7721881 (part 35 of 81)
